Gene lists read by software from the paper's tables and supplementary files (Rummagene). Names were converted to human gene symbols, whatever the organism studied; row order is not kept.

Genes (24): ADAMTS17 CDH4 CNBD1 CYP11B2 DHX33 DHX34 DOCK1 EPPK1 FAM3B H2AC25 HJURP HRH1 IRF4 ITGA11 KCNH8 KMT5A MCM10 OR8K1 PRKD2 PRPS1L1 SDHA SLIT2 TG ZNF226
Column: v1.xml-Table_2-Gene_name

Paper: PMC3298448
